Source: Rummagene, which extracts columns of genes from supplementary tables. Genes are given as human symbols even where the study used another organism, and not in the table's order.

Genes (13): ATM CHEK2 TP53 BCL2 CYCS RNF8 TNFSF10 TNFRSF10B KAT5 H2AX BRCA1 CASP8 BRCA2
Column: 1476-4598-9-303-S3.DOC-0-GENE; 1476-4598-9-303.nxml--GENES
Caption: > 90% of the samples were considered; these consisted of 227 CpGs per sample (1**3**)  Additional file 3Table S3: CpG summary of the 17 genes belonging to the DDR-apoptotic pathway  Click here for file

Genes (8): TP53 BRCA1 TNFRSF10B BRCA2 RNF8 CYCS H2AX CASP8
Column: 1476-4598-9-303.nxml--GENE_CpG_SITE_N_81_NOR_-_TUM_PAIRS
Caption: tumors [6]. Categorization of breast tumor samples on the basis of BRCA2 -26 G/A **5**  Comparison of mean methylation between normal and tumor samples for the 17 genes studied with respect to the BRCA2 -26 5'UTR polymorphismTRAILDR4DR5DCR1DCR2CASP8BCL2FLIPCYCSATMTP53BRCA1BRCA2CHEK2TIP60RNF8H2AX

Genes (7): CYCS BRCA1 BRCA2 CHEK2 ATM TNFSF10 CASP8
Column: 1476-4598-9-303.nxml--GENE; 1476-4598-9-303.nxml--CpG_SITE_UNIT_N_40

Paper: PMC3004830
